Paper: PMC5394454
Gene lists read by software from the paper's tables and supplementary files (Rummagene). Names were converted to human gene symbols, whatever the organism studied; row order is not kept.

Column: srep46533.nxml--gene_symbol
Caption: Among these 66 genes, 32 were found in our results, and 13 of them (**Table 1**)  The list of genes that had methylated peaks in more than 3 samples in our resultsPGRMYCAPCESR1GATA6CDKN1BCDKN1CSFRP2MYOD1RARBMGMTPRLRCDKN2B
Genes (13): CDKN1B, ESR1, MYC, MGMT, CDKN1C, SFRP2, MYOD1, APC, RARB, PGR, PRLR, GATA6, CDKN2B
